Paper: PMC9988654
Source: Rummagene, which extracts columns of genes from supplementary tables. Genes are given as human symbols even where the study used another organism, and not in the table's order.

Column: main.nxml--Microparticle_Formulation; main.nxml--Microparticle
Caption: The size distribution of the SFD particles was measured by laser diffractometry (**Table 3**)  Particle size distribution of formulationsF1F2F3F4F5F6F7F8F9F10F11F12F13F14
Genes (10): F7 F3 F12 F8 F2 F9 F10 F11 F5 ATP5PF
